Paper: PMC9500152
Gene lists read by software from the paper's tables and supplementary files (Rummagene). Names were converted to human gene symbols, whatever the organism studied; row order is not kept.

Column: fcvm-09-927397.nxml--Gene_symbol
Caption: then 5 potential TFs were obtained according to mean rank by combining multiple databases (**Table 4**)  The top 5 potential transcription factors of DEGsCSRNP1RELBNFKB2SNAI1FOSB
Genes (9): CCL20, CD274, IL1RN, ITGAX, LAG3, PDCD1, PRDM1, SPP1, TNFRSF18

Column: fcvm-09-927397.nxml--TFs
Caption: then 5 potential TFs were obtained according to mean rank by combining multiple databases (**Table 4**)  The top 5 potential transcription factors of DEGsCSRNP1RELBNFKB2SNAI1FOSB
Genes (5): CSRNP1, FOSB, NFKB2, RELB, SNAI1
